Paper: PMC5339501
Source: Rummagene, which extracts columns of genes from supplementary tables. Genes are given as human symbols even where the study used another organism, and not in the table's order.

Column: molce-40-2-109.nxml--Name
Caption: were successfully identified in a range between 80 and 220 kDa gels by MS/MS (**Table 3**)  Identification of integrins in IPEC-J2sITGB1ITGA3ITGA6ITGB4ITGA2
Genes (5): ITGA2 ITGB4 ITGA3 ITGB1 ITGA6
